Source: Rummagene, which extracts columns of genes from supplementary tables. Genes are given as human symbols even where the study used another organism, and not in the table's order.

Genes (1552): ESPL1 DAD1 MOB4 POLR2I SPDL1 ANAPC10 CDCA8 TELO2 DDX10 POLG2 MRPL39 RPL10A NFS1 RNGTT RPL37A HCFC1 IRS1 ERCC3 GNL3 CDC42 DCP2 ACTR10 EIF5A NUP62 ALG3 FGF1 BECN1 GOSR1 CKAP5 MED21 PPA2 DDX47 NARS1 ANP32A UBE2C EIF2B4 BTF3 TIAL1 CFDP1 NUP37 CSTF3 MED7 TSFM TUBA1B SRPRA RPS14 AFG3L2 VPS72 RUVBL2 POLR2B TTC1 YEATS4 FANCG CWC22 HARS2 PIK3CB TIMM44 ACTR8 RANBP1 EIF4G1 HSP90B1 IER3IP1 POLD1 COPS4 NSL1 LRTM3 RTF1 RP1 TTI2 COG6 NAPA RPL31 RBM17 CMPK1 ELOB UBC RBMX PDCL3 RSL24D1 PPAN-P2RY11 GINS1 RGPD8 UTP15 NSF DOLPP1 TUBA4A PRDX4 PSMB7 UBA2 UEVLD SART1 PAM16 MEMO1 MCM2 RPF1 NIFK DYNC1LI1 RAB6A RBM28 CEBPZ GEMIN2 IARS1 WDR43 SENP6 SNRPG CDC7 BMS1 IKBKB CHCHD4 CDK7 RACK1 GTF2H2 ERCC5 EXOC2 RAD1 SRSF10 ARHGEF28 POLR1H KRR1 TOMM22 CHERP POLB SMURF1 POLA2 STX5 CTC1 NAA10 PARVA MTRF1 HEATR1 KDM4A DHX9 EIF4A3 LARS1 LMNB1 ANLN MCM6 PRPF18 SF3B4 NRIP1 DHX16 TAF2 PMS2 TERF2 ZFYVE19 MTRFR RPP38 FRG1 SUPT5H RUVBL1 NOP16 SRP14 NPM1 ATR UQCRB ELAPOR2 CHMP7 PIK3C3 NOP58 ANAPC2 EXOC3 AR GMPS PABPC1 UBE3C POLR2D HSD17B12 MRPL4 SSR1 ELAVL1 TAF1A CHEK1 SEPSECS ATP6V1A GINS3 DNA2 GMPR WDR77 EIF3E LAS1L MCM5 DDA1 CARS1 PKN2 PRMT1 ANAPC1 GPN2 ATP6V1B2 NUP85 PRP4K ZCCHC10 CCT4 RPL6 ERCC6 INCENP PSMC2 MED30 ORC3 NUDT21 NACA2 MARS2 SRSF1 WDR24 RPS15A KIF20A DDX42 ALG5 RRAGB HSPA14 NUDCD3 DMAP1 AURKA DHDDS ERCC4 BYSL MFAP1 KIF23 PSMB1 RRP12 ACTR6 RPN2 APEX1 SENP2 NUP133 NOP10 MDN1 RSL1D1 RPSA RPL32 TIMM13 DLG5 F2RL2 SRP68 CCDC22 RRP9 DENR CENPW PSMA5 RAB3GAP2 THOC1 ESF1 KANSL2 SENP7 TRAPPC5 PHF5A DDX31 RAD51 NOL11 LIG3 NEDD8 CDC73 NIPBL TMED10 PPP2R2A SNRPD3 UQCRFS1 RBM22 CDS2 CCDC86 MRRF ABCB7 U2AF1 RRS1 DOT1L LAMTOR3 TRAPPC8 ZMAT2 GTF3C6 RPN1 NARS2 SDAD1 UFL1 SEC61G PNPT1 RNF4 CARS2 MED31 MRPS6 PFAS SNRNP200 RRP1 RPLP1 MRPS15 SETD1A ELP4 MRPS10 MTIF3 HYOU1 C1QTNF9 GEMIN8 NCAPG2 DYNLL1 RBM48 PFDN2 RPS20 LTV1 ESCO2 RPS19BP1 COMMD3-BMI1 DYNC1H1 CDC20 RPS4X SOCS3 RPL15 MRPL24 PSMA6 MAK16 EAF1 GINS2 TFPT TNPO3 RPA2 GTF3C5 GNA12 PSMA7 CENPQ ATP6V0C ELP2 BORA KTI12 MRPL13 NUMA1 ENY2 DNAJB4 AAMP ATP5MG UTP18 ZNF143 CWC15 CPSF6 TAF3 XPC YARS1 RAD51D TRMT6 ATP6V1C1 STXBP3 OXCT1 WDR55 CDC26 MIGA1 LONP1 SNRNP27 SF3A3 PPP1R11 DDX3X PPP2R5D PPP4C SYVN1 GNL3L CSTF1 RPA3 NME2 SSR3 LTO1 CDK3 DUT RPL12 CEP63 RANBP2 MAD2L1 PLCG1 LSM14A ILF2 MED9 RRP36 EXOC6 CDC27 THG1L TIPIN CDC14B TREX2 KPNB1 INTS9 EDC4 AURKB NUDC KNL1 PTPN23 ADCY3 RPL30 BET1 TRMT11 RPS9 BUD23 KAT7 BUB1B HAUS2 CCNT1 RIOK1 GNB1L PSMC4 WDR4 SMC2 TRMT112 ACTL8 STN1 DDX1 RPL10L ACTL6A SRP54 PSIP1 PSME2 EXOSC4 EXOC1 CENPM CAD CCT8 VPS28 NUP54 SNRPD1 GTF2H5 HSPA8 CHD4 DROSHA VARS1 SART3 EXOSC2 CENPA VMA21 NUP93 RPL28 PES1 NCAPD2 TUBA3E NOB1 PLRG1 FTSJ3 INTS2 INTS5 MED24 MEAF6 PRIM2 MRPL15 RPS23 TBCB EXOC8 DYNC2LI1 ORC5 RAD9A NME3 COPG1 MED10 RTCB URM1 WDR33 STRAP SUPT16H NUP214 TUBG1 PSMD14 PCSK7 UTP11 CENATAC MRPS2 SKIC2 PRMT6 NUBP2 TARDBP GFER PSMB3 CCP110 DGCR8 RPP30 RPL18 ATP6V0D1 EIF1B UBE2D1 MCM3 EIF1 VCP ATP6V1E1 SHOC2 RPS19 ZC3H8 TAF1B POLR1F FARSB TOPBP1 RNPC3 SSB POP1 YES1 MRPL9 DDX24 LARS2 POLR3A DOHH GINS4 TINF2 MRPS12 CLSPN BRF1 GTF3C2 HBS1L EIF3H EXOSC9 CSE1L TAF7 RAB1A ING2 RPS18 KIF11 HJURP AAAS DNMT1 PABPC4 SETD7 DDX23 CSNK2A1 RBM42 RHOV MCM7 TUBGCP2 THOC2 RPL23 PAK1IP1 ZNHIT3 DDX20 RPL27 GTF2H1 WDR3 GPATCH1 ISG20L2 ZRANB2 GLMN MAPRE1 RAE1 TRNT1 TYW1 KIF4A GAR1 POLE PSMC6 NAT10 AARS2 PSMC3 PSMA1 RAB44 POTEI FYN ADAT3 SMG5 GNL2 PSMG4 EXOSC3 UTP14C PPIE POLR2L RPAP3 GGPS1 GPN1 UTP14A ATRIP TAF1C APP DIS3 SEPTIN7 POLA1 RSRC1 BRD8 PSMB6 SF3A1 CENPN EIF2B5 MRPL22 SNRPA1 RAB43 FCF1 EXOSC1 PDGFRA TMEM215 NR2C2AP UTP20 ACTR3 SPC25 PPP4R2 POLR2H MRPS33 LAMTOR5 TIMM22 PPP1R12A DYNC1I2 RPL7A SOD1 USP5 RMP64 MRPL11 TBCD WDHD1 FARS2 FBXO5 GFM2 RPS21 POP7 NDUFA7 RPS15 ANAPC4 ENO4 HMGCR RBM34 TUBGCP3 SNRPB LSG1 FZR1 LSM7 MRPS16 DDX49 NFYC CDK1 USE1 PSMB2 EIF4A1 EEF1A1 PIH1D1 SNRPC CTBP1 SIRT7 NSMCE1 PSMA3 MPHOSPH10 YTHDC2 NOP9 MRPS9 POLH SLBP METTL1 SPCS2 PRPF19 POLR3D INTS7 COPB1 RPP14 STRIP1 CLP1 LAMTOR1 SMN1 NUFIP1 MRPL16 PFDN4 NSUN7 RPLP0 USP39 MMS19 XRCC5 ARPC3 SPCS1 SEC13 CCT6B LAMTOR2 MYBBP1A MRPL27 SF3A2 PWP1 SNRNP70 WDR46 SRSF3 SRBD1 REV3L CHM POMP IK EEF1G CCNI2 TRMT1L MRPS21 RPS25 COG2 OAS1 TTF1 ZNHIT6 AATF ALG11 CIAO2B EEF2 RPL5 DICER1 DDX51 HAUS7 AKT2 BIRC5 ESCO1 RPL8 NMD3 ERCC2 EXOSC5 NUP210 DLST ZWILCH DYNLT2 DNTTIP2 MNAT1 PRMT8 SLC35F2 TMEM167A RBM8A OGT KARS1 FKBP2 RRM2B LSM2 MATR3 SMARCA5 VBP1 CASC3 PSMG1 MIS12 EIF2B2 DNAJC8 FAU PAK4 RALA EIF2S1 PYROXD1 NPR1 TUFM DDX39B POP4 WDR31 RAN NOM1 NOPCHAP1 ACTR5 AK9 PSMC5 SKA2 RFC2 RPL23A GUCY1A1 HTATSF1 DDX59 UBE2B VPS36 ZNF830 CCT5 MED23 EIF5B RNF20 DDX54 MRPS7 PFDN5 UTP6 XRN2 PSMD7 GRPEL1 POLR1G SSBP1 DDX56 NUP160 RPP25L BRIP1 PPIL3 TAF9 ZPR1 IPO5 RARS2 METAP1 MRGBP RPL35A EFTUD2 CCT7 CREB1 SRF TIMM10 PRPF40A CUL2 TDRD12 SYMPK CENPP NCBP1 RPS2 CLNS1A RPP40 UBA52 MRPS5 UTP3 SPAG5 RRM1 MRPL30 UFC1 GSPT1 NSUN2 CHMP3 EXOC5 RPS8 SEC61A1 RARS1 GRWD1 CHMP6 TRMT1 DCDC1 VRK1 CPSF3 COPS6 MAD1L1 EBNA1BP2 POLR3B FDPS RNF40 ATRX NCBP2 BUD13 BUB3 NDUFAF5 SEC22C WDR12 CSDE1 LUC7L3 COG3 GTF2B PAFAH1B1 CDK4 HMGCS1 SURF6 TPT1 NUBP1 YJU2B MCM8 XRN1 BUB1 EXOSC10 CALM2 RPS10 GEMIN4 GYS1 NR4A1 SACK1A ATP6V1F ZNF622 PRELID3B XRCC3 NAA50 DSN1 SET RINT1 NBN SNUPN TUBB2A SRP9 BRCA1 FDXR SAMM50 GPR146 TAMM41 STRN4 RBSN POLR1B PDRG1 POLR1E TPR PLK1 AHCTF1 DDX52 EIF5A2 XRCC2 RANGAP1 FBXO6 EIF3M STX18 LAMTOR4 TBPL1 MRPL33 PSMD6 TTC27 SRRM2 NOC2L GEMIN7 UXT DCTN3 RPL17 MLST8 INO80 PA2G4 TAF4 RPL18A MRPL32 RPL9 RPL22 KDM1A LSM10 MAPDA PDCD5 FNTA EPRS1 MTG1 VPS53 OSBP MED18 SF3B2 SMG9 GLE1 CHD9 NHP2 UPF3A RFC1 TSR2 SUGP1 RPL14 MCM4 NOP2 DHX36 EXOC7 GNPAT POLR1A PSMD12 COPB2 MAD2L2 ZNHIT1 PARD6A GPHN COPS2 PPP2R2D TAF10 TTC4 COG1 MOCS1 FEN1 NOP14 GTF2H3 ZCCHC9 PFDN6 RAD17 SNIP1 MED1 ATP5PB RBM25 EIF3C ORC6 PSMA4 SNRPE SH3GLB2 COPS5 LRR1 RPL39 BCAS2 DDX55 ANAPC13 TTF2 GFM1 UNC45A HYPK RPL29 GTF2H2C_2 RBM39 PNMA8B CCNO GTF2E2 PCNA RPL26 TBL3 AQR RPS24 RPL13 NUP98 YIPF5 KRI1 KIF2B PWP2 HSPA13 SLC35B1 CDC40 RBM14 SPCS3 WDR74 WARS1 MRTO4 LPAR1 CLASP2 RHOA TCEA1 TUBGCP4 RPL34 SF3B5 RAD18 CTU2 NSA2 RPL36AL SMARCA2 UPF1 DARS1 GPR149 RTCA PEX1 MUTYH TOP2B RAB10 DYNC1LI2 TOP2A RRP7A POLR3F RCC1 DDX39A METAP2 RPS3 URB1 EIF3F WEE1 RRM2 AIFM1 MRPL49 YLPM1 XRCC6 PGM2 RPS26 COIL MED27 ERCC6L2 NCOA6 GTPBP4 RPAP1 CPSF4 BCAP31 SCYL1 CTNNA2 PAX6 FUBP1 MED8 MYO1C CLASP1 DBR1 CLASRP DHX37 DNAJC3 RPL36A-HNRNPH2 TASL AARS1 MRPL23 CCT8L2 BRCA2 CDC25B SNRPD2 MZT1 UBL5 PI4KB ADRA2B NUTM1 COPA CTDP1 KANSL1 JUN POLE4 EXO1 RPS27L RABGGTA PRKRA TOP1 RPL19 MIS18BP1 EXOC4 DDRGK1 ARF4 MRPS14 NOLC1 DTL EEFSEC NME6 PRKN NOL10 VCL MTHFD2 SMC1A RAB15 RAB14 NR2E1 CNBP NUTF2 CHMP2A RPS4Y1 MED11 GTF2H4 RBM19 TUBGCP6 TGFBR1 PSMD11 ORC1 TBCA ISG20 CDK5RAP3 MVD ALG8 MCPH1 NKAP LIN52 PDCL NUP42 POP5 ERC1 POLR3K ATP5F1C TARS2 CDC23 TSEN2 INO80B TSPO CCND1 NPSR1 RPL4 MRPL2 PLK5 SKA3 MRPL57 CDK2 LDLR NUP58 NBAS KITLG RAD51C U2AF2 PRKDC CHMP1A DCTN2 MAPK6 DCTN4 RPL36A BRIX1 SRFBP1 MCM3AP CHEK2 POLR2C RPP21 EEF1A2 ZNF335 CENPK HNRNPU RIPPLY2 RBBP4 ABCE1 RPS28 TAF1 RPS13 CTR9 RPL35 TGS1 RPL36 TMEM174 STIL DPAGT1 IMP4 SERBP1 MRPS18C SIRT1 RFT1 BNIP1 GOSR2 SEC22B TUBA1C CCNA2 PRPF31 TCERG1 UBA6 RPS17 NDUFAB1 RTRAF CPSF2 LSM6 ACTR2 USP19 INO80C RPS12 PFN1 PDCD11 NOL6 RBBP7 COPZ1 SAE1 RPS3A ITGAV SRP19 DNAJA3 CEP295 PSMC1 TEN1 BCCIP RPL27A TARS1 TAF12 ATM ALG13 XAB2 RPL38 ZW10 APEX2 RHOT2 PARP1 EIF6 NCAPG CIAO3 RPS16 RRAGC PRIM1 ADAT2 PPP1CB UBA5 RPL37 EGFR NUP88 ELAC2 PSMD5 FDX2 MDC1 PRPF8 UPF2 PRKAG2 RNMT RPS7 NAA20 RIOK2 INTS4 SEH1L PRPF6 PGK1 PDS5B EWSR1 NGDN RPS29 NDUFA6 EIF2S2 TAF1D ALG1 POLN TTK NOC4L TFB1M ASCC3 RACGAP1 MIS18A NVL NEDD1 DNHD1 DR1 DIMT1 POLD2 PPAN NUP35 NSUN4 GPX4 WDR18 NENF CCT2 ACOX1 RPL21 NRF1 HARS1 RPL26L1 UVRAG CENPC TUBB SGO1 SEC61B RPL41 FANCF BMI1 IGBP1 ALYREF AK1 SPC24 BARD1 NUP155 EIF3CL MRPL20 MED6 TCP1 PPP1CC GNL1 SMG8 FKBP3 RPS6 TUBB6 SRPRB ARHGAP4 PLK4 PNO1 NUP107 SKP1 EIF2B1 NCAPD3 CRCP IPO11 CLTC ENTPD3 MMS22L ELOF1 CDK12 WDR75 GEMIN6 UBE2I CENPE VARS2 PUS3 DPY30 CENPI RPL11 DSCC1 ANAPC5 CENPF NUP153 GTF3C1 SCFD1 DHX35 PSMA2 SNRNP35 SPPL2B ZNF883 KDELR1 PRPF3 RPL10 SKA1 FARSA BTRC MBTPS2 NOL8 CHAF1A TBCE SMNDC1 SMC3 ABT1 NIP7 IPO7 TFB2M DNAJC24 MATCAP2 RPL22L1 MSH5 NDUFA2 SRRT ACLY EIF2S3 ZC3H18 CEP192 ZWINT TEX10 CEACAM4 WDR5 DDOST EIF3A TIMM50 RCL1 ALG6 DHX33 ILF3 DPM2 RAC3 MRPS18A MED12 RBBP5 CCNH RABGGTB RAB1B RAD50 PPP2R1A MED17 SSR2 NACA SNRPB2 MSH3 ARL2 DLD CDK19 ERH MED22 RFC3 URI1 CEP70 SNRPF ZBTB16 EIF3I FBL TUBE1 MTREX ING3 ETF1 NSUN5 DCTN6 UTP25 FXN TSR1 RPTOR POT1 NUF2 NDUFA1 WARS2 COX5A KANSL3 NDC80 RGPD5 INTS3 LEO1 NDUFB6 NCAPH RPL7 WDR44 CMSS1 NLE1 PSMB5 GTF2E1 DHX15 DDX27 ATP6V1H RPS11 SMN2 NDUFV2 MTOR MRPL34 RPL13A ELP3 DNAJC11 MRPL17 RPS27A GTF2H2C PELP1 SAP18 H3C13 YAE1 CDIPT WRAP53 PFDN1 FANCE SUPT6H IARS2 PSME3 ENO1 CCNF EIF3D RPL3L POLE2 SUGT1 EP400 RPS27 RPL24 TUBD1 DYNLRB1 DKC1 RRN3 HSPE1 NUCLEOLIN ATP6AP1 ILK CDC45 CDC5L WDR82 CPSF1 CDC16 HUS1 TBCC DPM1 PRDM10 ARCN1 EIF1AX PTTG1 CCT3 CALM1 EIF3K NOL9 RFC5 THOC5 TIMM9 HSPA5 E4F1 DDX18 DONSON DNAJC17 POLR1C MRPL36 RCHY1 NUP205 IMP3 SON GEMIN5 RHOC WDR36 MLF2 KRAS COG8 XPO1 CDK5 PARS2 DNAH5 CENPL LSM11 NDC1 NOC3L TRAIP GAPDH NUP43 SSRP1 PPP2CA IL17RE CASP8AP2 MRPL3 LAGE3 PSMD2 INTS8 POLD3 PREB HNRNPK TCOF1 POLR1D CCT6A DHX8 SMG6 CPAP MYC SRSF7 USP8 DPYD RTEL1 KNTC1 RPLP2 H2AX PSMD4 RRP15 EIF4B CEP135 RPF2 MRE11 IWS1 POLG ATP5F1B EIF4E SNAPC2 SPAG9 HSCB EIF3G KAT8 RAD21 NSUN3 GTF3C3 RFC4 EIF3J HAUS1 RPS5 SARNP OXA1L VAMP2 NAPG CHAF1B ECT2 LDHA WDR59 AK7 DDX11 GMNN PSMC3IP TP53BP1 GTF2F1 DNAJB2 DCAF13 MAGOH SRP72 NOL12 PPIL2 PGGT1B
Column: supp_gad.337287.120_Supplementary_Table_S1.xlsx-RPE1_p53null_dOB_zscores-GENE
Caption: Supplemental Material

Genes (1635): DUSP12 TREX2 TUBA1B RBM8A PSMA5 SLC25A5 CEP63 CCT5 MCM7 CHCHD4 EIF3B ERCC2 CLP1 INTS4 PSMD2 CHEK1 PLK1 RPL34 COPA MYBBP1A PPP4C EIF3G POLE2 DHX36 CDK2 TUBGCP6 RPL22L1 DERL3 GIGYF2 CPAP TFB2M PWP2 OGT GAMT NUP42 BDP1 NFS1 DDX28 NPM1 WDR12 HSD17B10 NUFIP1 RAB15 PES1 EXOC2 THOC5 PSMC6 MAK16 METAP2 EQTN PDCL EIF4B SF3B5 FXN PNN RPL32 POLR2H AEN MOCS1 TSR2 SSRP1 HSPA14 NUBP2 NOP58 MRPL39 VHL SNRPA TXNL4A POLA2 LRRC75A RGPD4 EXO1 NSA2 TUFM RAB28 ETF1 RRP9 UBASH3B INTS2 AFG2B EIF3C KCTD19 EIF3J MCM5 PWP1 TNKS2 CRK UTP14C UTP15 NUP153 HSPA4 USP37 LARS1 RPL15 MRPL3 RPLP1 PSMB3 GCK GMNN BTAF1 PTBP1 DNAJC11 ESS2 SSR1 TUBB4A SURF6 ICE1 TOPBP1 MLLT1 ILF3 TELO2 PSMC5 DONSON RPS19BP1 PRPF40A NARS2 CPT1A TEX46 CCT6A PIH1D1 ZCCHC18 RPS10-NUDT3 KIF4A HYOU1 GINS1 TAF2 GTPBP1 MYO3A OPA1 TAF9 RBM15 GLE1 STAM2 WDR36 SKA3 PIK3C2A NUBP1 RPL26 SAP30BP SEC63 MRPL27 SOCS3 NUP85 CDC5L USP50 NRF1 RBM39 ELAVL1 OR1D2 CCNT1 HMGCR USP34 CHTF18 RANGAP1 MRPL4 RPL7 UTP23 B9D2 IARS1 GARIN6 MED6 GEMIN2 RPS20 PSMC3IP PSMD1 ELP1 POMP MRPL11 LSM4 PLPP4 RRN3 TOP3B RPS15A ANAPC4 ALG13 RCC1L COIL SNRPD2 TFB1M ASCC3 PSMD10 EIF4A3 MED8 RPS11 POLE3 MRPL13 RBM19 GTF3C1 SEC61B PSME3 MRPL12 CDC27 MED4 SRSF3 C1orf105 XRN1 CUL4B AK7 SACM1L CABP7 RPL18 TBCE NSUN5 PPP1CB CHAF1B MED22 DDX17 TOP3A RFC4 CEP76 CSTF3 TAF10 USP8 WDR43 MIS18BP1 SNW1 TTC4 MRPS33 DNAJC2 WDR73 YBX1 STIL GTF2H2C UBA1 VPS36 DENR RBM28 WDR18 WDR55 SLU7 CDCA5 RRP15 BAK1 DDX56 VRK1 POLG CHTOP WDR33 H2AZ1 RNGTT DDX52 RRM2 ESF1 SET CDC42 ESPL1 UPF3B ALG14 NEDD8 SDE2 HSPA8 RFC5 KANSL1 MRPS21 GFER DCP2 SRFBP1 LUC7L3 MCM3 DCP1B CCDC174 MAF1 BYSL PRMT1 HARS2 TAF6 PREB SF3A1 CENPK RPL24 WDR44 SUPT6H TOP2A BUD31 NSUN2 NDUFA2 FDXR CIAO2B SDAD1 AARS1 SSB PUF60 SIN3B UBE2I LRR1 CLTC COPS4 NSMCE3 MBTPS2 DNM1L YEATS4 BMS1 TUBB6 IK MED1 ZMAT2 KIF11 OSBP POLR3B TUBB2A GPATCH1 NOB1 NFYC METAP1 EIF2B3 DIMT1 PSMB2 NKAP RBMX DDX10 INSRR CTCF EIF3L RNMT WDR24 GUCY2F POLR3K SPC24 CCNT2 MRPS18A RPL27 TARS1 PCBP1 MMS22L PELP1 GTF2A2 FUBP1 NAA15 ZNF335 MRPS2 ACTR6 MAPDA NUDT21 BIRC6 DDX3X NDUFA7 ADA RPS24 CTDP1 MRPL18 SRBD1 PTTG1 CEP192 RFC2 PET117 RBM4 CYCS LAMTOR5 ZFYVE19 RBMXL1 DDX18 POLR3H NUP54 CTR9 OR5C1 DNAJC10 NUTM1 EXOC6 FARSA PRIM1 RNPC3 RRP1 NXF1 ATP6V0E2 INO80B MVD EIF2S2 U2AF1 HSPA5 PKN2 TFPT EEF1G DPH1 DDX20 DDX5 ATP5F1C RPF2 BRCA1 PRPF6 RPS4X UTP25 VARS2 PPP2CA USP14 PMPCB DNM2 GNL1 CCNL1 BRPF1 SEC11A PSMA6 SF3B4 MOCS3 LSG1 PDCD5 CCT2 RAB18 INTS5 SUPT16H NHP2 UTP11 RPS10 MRPL42 BUD23 TRMT10C SYVN1 RFC3 POLR2C NDUFAB1 NUP155 RPP40 GNPAT MED11 RPL37A LUC7L SSBP1 CCT7 MELK XRCC5 CENPU KIF23 IMMP1L UBA2 DYNLT1 SRP68 PSMD6 GTF2H4 PINX1 KLHL5 RPAP1 RPL21 DCTN4 RAC3 FCF1 MTIF2 RACK1 RAD1 HIF1A CTC1 NCBP1 AUP1 NDC1 USE1 TBP EIF3M DDX55 RPN1 WRAP53 VPS51 NUP188 TOMM22 CKS2 EIF5B DYNC1H1 NUP160 GSPT1 CHMP7 IGBP1 DARS1 CCNH GTF3C5 SEC22B SF3A2 TAF4 OPTN DICER1 CDC16 PARVA FANCC SRCAP NOL8 FKBP1A VAPB UPF2 RAB1B IPO5 NAA10 TBC1D20 TXNDC15 MRPL36 CENPE LSM6 PSMA4 RHOT2 EIF4G1 RPL17 SMG7 POT1 TUBE1 CENPA PPP1R10 DHX8 RPS27A RPS12 CCNA2 MAX WDR5 POP1 RABGGTB GTF2H2C_2 RPL39 SF3B3 NOP53 TNPO3 POLR1G RPL7A RPS19 SUB1 MRPS10 ING3 CEP135 ATM RBBP7 RMP64 METTL14 VCP BNIP1 TSPO RPL27A RPL3 DRG1 KBTBD3 CENPN RNF4 CAD TICRR ZC3H13 GTF2H3 ENTPD2 KTI12 RB1 SKP2 CARM1 PDLIM1 THOC7 MRPL46 CCND1 MRM1 POLD1 DDX23 GTF3C2 BET1 MPND PSMB5 LAS1L MOB4 NAA50 HNRNPC CPSF6 KIF18A EVI5 SEC61G MED14 BCCIP PHF5A RPL10 MTREX CHMP2A NOL12 CPS1 DHRS9 CPSF2 PSME2 CWC15 UNC45A SNRNP40 SMG5 DNTTIP2 MED27 MCM10 POLR2F USP39 XRN2 GSK3B INTS8 TAF1B ZNHIT6 RPTOR DUS1L NOL6 RACGAP1 PPP1CC CEP295 KARS1 RRP12 ELAC2 TSFM FARSB PSMC1 ZNF830 HNRNPA3 PCNA NUP214 ISG20 GATB MAD2L1 CENPH RPL36AL RPS6 MPHOSPH10 NOLC1 PTPN1 IMP3 MRPS14 ERCC3 PIK3C3 MCPH1 USP36 GEMIN6 FEN1 NACAD DPY30 LEMD2 SCD GPN1 RPL36A-HNRNPH2 VPS72 POLD4 NOPCHAP1 RIOK1 SMARCA2 PSMA7 DDX41 SMU1 SRRM1 ATR INCENP RPL36 CHAF1A GTF3C3 NINL BUB1 MED17 UTP18 DOLPP1 TERF2 NSFL1C DNA2 RBM14-RBM4 EIF2S3 RPS18 PDS5A EPRS1 SLC38A6 SNRPB CSNK1D UTP20 SFI1 CENPC RPS9 CSDE1 TRMT1L MYC POLR2I POLR2B IARS2 CEP72 CCAR1 RNASEH1 LCOR HAUS7 ZNHIT3 PPP2R5C TRIP4 RPS3 GFM1 BRCA2 LIG1 CHMP1A KANSL2 SNRPD1 ANAPC15 CEP164 RPS17 RPL38 SAFB CFAP20 NDC80 SRSF5 OAZ3 PLRG1 EIF1AX CCT8L2 GFM2 FTSJ3 KPNB1 CLNS1A MED20 DNAH3 SEC13 ZNF622 ITPA EIF3CL COPE RPL14 PSMD14 MMP2 GMPS PRPF4 RPL10A DDX1 RPA2 AURKB NME5 OCRL HNRNPK H4C5 KIF20A DCAF13 NUP93 ABCB7 DDX27 EBNA1BP2 PIM2 RHBDL3 RPL6 CRNKL1 COG6 POLN MED7 POLR3F BGLAP KPNA6 RBX1 UFD1 NMD3 CDC26 LSM2 TUBD1 PUM1 MCM3AP NUP35 VMP1 PRMT5 DHX16 SNRPB2 RPL41 PSMD3 XPO5 PPAN-P2RY11 NSMCE2 AK9 POLR1B BRF2 URM1 SLX4 DNAJC30 SNRNP35 TUBA1C ECT2 ARCN1 SHQ1 NCAPG2 SHOC2 ANAPC10 EP300 MRPL23 RPF1 CDK1 GINS4 SF3B1 SRSF10 SNRNP200 RRAS AARS2 MARS2 GART ATF5 HOXA9 SUGT1 HAUS8 RAD23A RBBP5 COPZ1 CCDC12 RPAP3 HSD17B12 SNRPD3 ORC6 MAPRE1 RPS15 NSUN3 LSM7 RAB7A SNRNP25 DDX49 COPB2 RSL24D1 EXOC3 RPAP2 CDC40 MRPL43 POLR3D VBP1 HUWE1 SAC3D1 TCIRG1 TAF12 DNAJC8 RPL23 MRTO4 RUVBL2 RPL23A SOD1 ESCO2 THOC1 ALDH18A1 TIMM22 SRRT NOP9 SPCS2 RAD51D GRWD1 WDR46 RPL4 TTK FBL MED23 USP10 RPL39L CDC20 CRCP PGK1 NSF FANCD2 GINS2 BUB3 ECD PSMD7 NCAPG EIF3A RAE1 HDAC3 NOP14 PAK1IP1 RGPD2 POLA1 MTPAP RPL9 ITGA5 TEX10 DCTN3 PARN RTCA ORC2 SF3A3 CCT8 CD8A MRPL2 EIF2B5 PDCD11 CEP250 DMAP1 RPL18A POLR1E PIK3CA XPO1 LIX1L MAD2L2 TOE1 SLC7A6OS SHH METTL1 URI1 RUVBL1 NOL11 DDX59 VPS13D DIAPH3 EIF1 MDC1 EXOSC9 CDC6 WRN UVRAG TSEN2 RPGR ATP5F1B TMEM200B KAT6B RRAGC TIMM21 ORC1 MPHOSPH6 POLG2 DCTN2 TP53RK GTF2E1 SNRPC SNIP1 TRMT2A ADAT2 ACTR10 EXOSC5 MTRF1 LTV1 GPKOW RPL30 RBM17 USP12 CUL4A ABCB10 CCNA1 GEMIN4 DPH5 TUBGCP2 USP19 SRSF1 FAU OXA1L RTEL1 INTS6 TIPIN DOT1L NCAPH GINS3 ZC3H8 RFT1 TAF1D PPIE SGK1 ATXN3 BRIX1 RPL37 SON CIAO3 NCAPD3 CCT3 POLR2L RBM34 ILF2 NOC3L NOC2L PSMG1 CDK4 PGGT1B DNAJB8 UTP14A CHMP6 PSMC4 PAK1 RBM22 TINF2 CSE1L POP7 MEAF6 RPS29 EEF1A1 RPL8 TOP1 RPP38 SMNDC1 CHD1L TOMM7 PSMA2 NOP2 NIFK SART3 REL MED31 GTF2H2 TBCC SF3B2 PPP2R2C MRPL55 MAGOH NSL1 ORC3 APP SAMM50 EXOSC3 RHOA MIS12 TUBB1 RTF1 TUBA4A ZWINT MRPL16 GPI TRMT1 KAT5 POLR1A SNRNP27 MMS19 COG2 PCF11 POLR3E C17orf58 HEATR1 SUGP1 TFIP11 RARS1 MRPS9 TTC1 TEN1 KIF2B GLMN PSMD11 TRMT11 POLD3 CARS1 UBQLN4 RAD9A YARS2 ACTR5 SNAPC2 UBE2K MAJIN ATP6V1A RPS8 MFAP1 ELOF1 PAFAH1B1 CKAP5 GEMIN5 MED18 NIP7 DHX35 CNBP SEC24C DOHH TCP1 NSRP1 DARS2 RPS28 VPS35 HSP90AA1 CDC23 NUP133 ORC5 CFDP1 SEPSECS FANCF ATG5 BCLAF1 RPS7 TIMM9 PTCHD1 RINT1 SNF8 ALG1 SEH1L NENF UTP3 RRP36 NOC4L C11orf42 RRM1 NLE1 E2F3 POLR1D TIMM50 PDRG1 COG5 BORA MCM6 UBA52 ANAPC2 PSMD4 KMT2A CAPZA1 SRPRA MAD1L1 DPH2 PRP4K MED10 IWS1 ARAP2 EXOSC4 CCNE1 PRPF3 NDOR1 HDAC6 DDX39B NSMCE1 NUP58 SMC1A SYF2 EIF3D CPSF1 LARP7 NFIA POLR1F SKA2 MAPK8 SNRPA1 ATP6V0C ENTPD8 HSPD1 HUS1 HAUS1 CHERP PPP4R2 MYH14 MRGBP FLII POLR3A RPL19 CDK7 RAD17 SEPTIN7 ZW10 CDH1 GRPEL1 CEP152 XAB2 GUCY1B1 WDR75 SUPV3L1 RAD51C CSNK2A1 PA2G4 COPB1 NCBP2 RPS3A BRF1 SART1 TARS2 RARS2 ZNF598 AATF HCK PAF1 COG8 TOMM20 CTNNB1 AIFM1 EXOC4 LIN52 CNOT3 RTRAF KANSL3 SMN2 NDUFA1 DDX21 MECR MCM2 EXOSC2 WDR77 HSPE1 YAE1 TAF5 NBAS NGDN EIF5A SNU13 RPL7L1 EIF2B4 RPSA SNX15 MRPL33 CLASP1 SASS6 POLR1H CDK20 NACA MED21 RBM14 TBCB ZNHIT1 SEC61A1 TNFAIP3 EIF3E WDR70 TUBG1 LIN28B GUCY1A1 ALG3 TUBGCP3 INO80 DGCR8 INO80C COG3 TRAP1 RNF40 INTS9 HYPK TNPO1 RPS21 RPL31 POLD2 TLN1 SAP18 MED28 RPL35A IRAK2 ANAPC13 RAD50 SMARCA5 PSMC2 RPL11 UBA5 EMG1 RBMX2 CCNB1 STXBP3 ELP2 RNF20 UXT NEDD1 RAB6A NUP62 CPN1 TASL IMP4 DYNLRB1 DNMT1 DSN1 ARL2 NOL10 ADCY4 PFDN2 SURF4 THOC2 CDH2 TRAF6 SUPT5H HAUS4 DUT DYNC1I2 TAF1A RHOG ISG20L2 RANBP2 PFDN5 BRD4 PRPF31 KHDRBS1 COG4 DPAGT1 PSMD8 NUP98 EIF2B2 RIOK2 NR3C1 UPF1 BECN1 POP5 GLRX3 LONP1 RPL13 TMEM209 MZT1 QKI NOL9 MED9 SRPK2 PNPT1 ETNPPL TGS1 RPLP2 SNRPG NOP10 RPL12 NARS1 TBCD DHDDS COPS2 ATP7B DDX46 VPS53 RAN PMVK RPL35 TTC27 DROSHA TAF1 BIRC5 ILK PRIM2 RPP30 TCERG1 PSMB6 DHX9 LTO1 ESR2 ATP6V1B2 RSL1D1 AURKA CENPP FDPS NCAPD2 WDR3 RPN2 EIF3H BTF3 MTRF1L DHX15 PMF1-BGLAP SUV39H2 MTOR PRPF8 EFTUD2 MCM4 CCNE2 BICC1 MRPS12 POLE4 SLBP POLE NUF2 E4F1 RPA3 AKT1 RAD51 LSM3 RABGGTA POLR2D PFDN6 CDCA8 ACLY TUBGCP4 SKP1 MRPL22 HAUS2 RRS1 PCSK4 KDM6B YTHDC2 PPAN VARS1 RPS23 ELOB POLB TRNT1 CTNNBL1 RANBP1 SMG6 ATIC FANCM MED30 NDUFS8 NUP88 CDK3 CCNF ALG12 CLASP2 TP53 CLPP PSMA3 RPS26 PRPF18 LARS2 LEO1 ITGAV H3-3A CDC73 RPS27 ZWILCH NUDC PPP3R1 PRELID3B P2RX2 MEN1 ZMAT5 EXOSC7 BUB1B TARDBP TBCA EXOSC8 UTP6 TMEM167A INTS3 XPC PSMA1 SMC6 CNOT1 WDR4 GUCY1A2 NEDD4 EXOSC10 HSPA13 ATRIP ARHGEF11 DDX47 DCTN6 CENPI RCC1 LCK ANAPC5 GTF2B TIAL1 DDX6 ZNF473 SYMPK PMF1 GTF3C6 KRR1 HBS1L CCT4 MTG1 TRAPPC3 DDOST POLRMT EEF2 GTPBP4 SREBF1 CXorf49B TGFB1 EEFSEC RPL5 GNL3L PSMB7 CARS2 BLM GTF2F2 CBX7 SMN1 RIF1 ZNF593 WDHD1 EIF3I SMC3 GBF1 GEMIN7 ADCY5 WNT3A IPO7 LSM5 NUP205 DNAJA3 RFC1 DHX37 BPTF STT3A BICD2 CASC3 GNL2 FDX2 SPTLC1 TPD52L2 YJU2 TMED10 ZPR1 MRPS16 YARS1 MRPS5 TBL3 COPS5 PRC1 WWTR1 RBM42 SNRNP70 BCAS2 FAM32A ACTG1 MLST8 SNRPE RPL10L POLR2G SRPRB LAGE3 NELFE IPO13 SNRPF CWC22 SPC25 HNRNPD PSMB1 ASH2L ENTPD1 MIS18A ANAPC1 TAF1C HSPA9 EXOC5 MRPS15 VPS28 NAPG COPS8 KLC2 NR2C2AP ADAT3 ERCC4 AAAS TRRAP RRP7A ELP3 DKC1 WBP11 ELP4 CENPM METTL3 PAPOLA UBAP1 PRPF19 OR56A4 DECR1 RBM25 HARS1 TUBB EXOSC1 ENY2 LSM12 PARS2 MED24 BUD13 HNRNPF MRPS17 DNAJC24 MDN1 RCL1 TIMELESS QRICH2 DDX24 UBC PRR7 BRCC3 GPN2 RPA1 EIF3K MNAT1 HSCB ATP6V1C1 RPS13 COPS6 SPDL1 SRSF4 TMED2 PFN1 DAD1 OR52H1 MRPL34 KAT8 POLR2E VPS25 LSM10 EIF3F PABPN1 PHAX ABT1 RPS5 SMG8 RPS2 TUBA3C COP1 RNF113A PHB1 PPIL2 H2AX SRP19 SRF EIF4E SAE1 EIF2S1 TPR ECHS1 GNB1L EIF6 AQR PPP2R2A OR2G2 RPS4Y1 NUP43 THG1L MRPS24 GAR1 PYROXD1 TIMM44 AFG3L2 EXOC1 STX18 PPA1 RBL1 EWSR1 CDAN1 RGPD6 ABCE1 UQCRFS1 PPP2R1A CSTF1 EP400 BTRC RTCB CIAPIN1 RPS16 TTI2 RPL36A ACTL6A TXN PNO1 SLC25A28 NELFA FAM50A GOSR2 HJURP ALG11 SERBP1 GEMIN8 SARNP STRAP NVL SLC35B1 DHX38 CACTIN TPP2 ZNF207 SGO1 PSMC3 ANLN CHMP3 MED12 AK8 ACTB PHB2 NUDCD3 RPS14 TSG101 SRSF7 CUL2 DBR1 NUP107 CPSF4 PSMD12 MRPL41 SCFD1 DSCC1 CEBPZ ACTR8 RAC1 UTP4 G3BP1 GNL3 ERCC6L2 ERH DCLRE1B NAT10 CEP57 KNL1 PLK4 CLSPN PLK5 DPH3 WEE1 CTU1
Column: supp_gad.337287.120_Supplementary_Table_S1.xlsx-RPE1_p53null_K90E_zscores-GENE_WT
Caption: Supplemental Material

Paper: PMC7706707 (part 1 of 3)
